Paper: PMC12475439
Source: Rummagene, which extracts columns of genes from supplementary tables. Genes are given as human symbols even where the study used another organism, and not in the table's order.

Column: 41598_2025_Article_14515.nxml-Table_1-Class_labels
Genes (7): C5, C7, C6, C2, C4A, C9, C3
